Source: Rummagene, which extracts columns of genes from supplementary tables. Genes are given as human symbols even where the study used another organism, and not in the table's order.

Genes (7): CS, GSKIP, REST, SLC16A1, TUB, ZNF24, ZNF322
Column: ott-13-2783.nxml--mRNAs
Caption: 10 up-regulated and down-regulated genes were subjected to verification by RT-qPCR (Figure 3C and **Table 2**)  The Dysregulated Gene Profiles After Overexpression of SPRY4-IT1 Using RNA Transcriptome SequencingRP11-1006G14.4NPHP3-ACAD11ADAM1ACTBP1-AS2MPZL1KIAA0408DNAJB5PPAN-P2RY11NFAT5TMEM47

Genes (6): DNAJB5, KIAA0408, MPZL1, NFAT5, PPAN-P2RY11, TMEM47
Column: ott-13-2783.nxml--mRNAs_1

Paper: PMC7135170
